Source: Rummagene, which extracts columns of genes from supplementary tables. Genes are given as human symbols even where the study used another organism, and not in the table's order.

Genes (38): ATF4, ATF6, ATXN3, BAX, CALR, CANX, DERL1, DERL2, DNAJB2, DNAJC10, DNAJC3, EDEM1, EDEM3, ERN2, ERO1A, ERP44, GANC, HSPA4L, INSIG2, MANF, NUCB1, OS9, PDIA3, PPP1R15A, RNF5, RPN1, SCAP, SEC62, SEC63, SEL1L, SELENOS, SERP1, SREBF1, SREBF2, SYVN1, UGGT1, VCP, XBP1
Column: 13075_2016_Article_1070.nxml--Increased_expression
Caption: 9 (DNAJB9), and ERO1-like beta (S. Cerevisiae) (ERO1LB) genes, which are the targets of CREB3L**2**  Expression of UPR genes in response to treatment with thapsigargin and tunicamycin in human chondrocytesERN1PERKATF6BCREB3L2GRP78CHOPDNAJB9SREBP2

Genes (35): AMFR, ATF6B, BAX, CCT7, CEBPB, DNAJB2, DNAJB9, ERN2, FBXO6, GANAB, GANC, HSPA1B, HSPA1L, HSPA2, HSPA4, HSPA4L, HSPH1, HTRA2, HTRA4, INSIG1, INSIG2, MAPK10, MAPK9, MBTPS1, NPLOC4, PFDN5, PPIA, PRKCSH, SIL1, SREBF1, SREBF2, TCP1, TOR1A, UBE2G2, XBP1
Column: 13075_2016_Article_1070.nxml--Unnamed_2

Genes (8): ATF6B, CREB3L2, DDIT3, DNAJB9, EIF2AK3, ERN1, HSPA5, SREBF2
Column: 13075_2016_Article_1070.nxml--Unnamed_0

Paper: PMC4952234
